Paper: PMC10090260 (part 3 of 4)
Source: Rummagene, which extracts columns of genes from supplementary tables. Genes are given as human symbols even where the study used another organism, and not in the table's order.

Column: 13205_2023_3518_MOESM2_ESM.xlsx-Supplementary_Table_S7-Unnamed_11
Genes (278): CDR2, UBD, SH3BP1, KLF4, CXCL2, IL12A, TNFRSF21, TNFAIP2, DUSP4, SAMD9L, SLC6A4, NLRC5, NR4A3, TRIO, HDAC9, BMP2K, TRIB1, ZNF790, ZFHX2, FILIP1L, HERC6, PTHLH, HIVEP1, RND3, AHRR, CXCL3, IRF9, COL16A1, OVOL1, MAP3K13, BRD2, PARP12, PARP9, DUSP16, CXCL12, TRIML2, ASAP1, TRIM14, EGR2, ISG15, TENT5A, HES1, SSX2, RIGI, IL32, CXCL11, TRIM22, KRT80, FBXO32, PRDM1, RRAD, CCL20, PLA2G4F, CXCL1, DDX60, PER1, IL1RN, IFI27, CHD2, SERTAD2, SERPINB9, CCNYL1, DRD3, THBS1, TICAM1, RAB30, PNPT1, PLA2G4C, ZNF79, IRF7, PIM3, SAA1, TDRD7, SECTM1, RNF213, GOLGA8A, IFI44, CD55, BBC3, KRT6B, TNFAIP1, PPM1K, SMCHD1, RIPK2, LAMP3, ICAM2, NID1, MACC1, IFIT2, AKAP12, ITPKC, MX2, IDO1, GLYCTK, DOT1L, CXCL10, DYRK1A, PSMB9, PARP14, C3, N4BP1, ODC1, MAP2K1, HHIP, ATF3, IGF2, FOSB, TANC2, DTX3L, ICAM1, IFIT1, CCDC93, MAP2, GMPR, GEM, NFKBIA, IFIT3, DDX60L, SOCS1, TNF, PIM1, IFITM1, CREB5, LONRF3, CCN1, THSD7A, NFKB2, RASGRP3, NR4A1, EGR1, CCL5, IFI16, FADS2, TNFSF10, NR0B2, OPTN, LTB, CCL2, USP18, PLEKHA4, SOCS3, SLC25A28, IFI6, SBNO2, SAMD9, IL6R, KLF6, STAT2, CD83, SOD2, PTPN14, PARP10, SP100, DUSP8, SMAD7, ARRDC2, NCOA7, OASL, SP110, MUC13, ZBTB47, ETV7, DUSP10, TNFRSF10B, GBP4, CNGB1, PTP4A1, RGS20, HLA-C, EDN1, DNAJA4, IFNB1, TNFAIP3, HSPB8, CD38, FOSL1, PAPPA, SIK1, CREBBP, IRF1, BMP2, STAT1, LATS2, BACH2, PTPN21, CXCL6, PLAUR, TLR2, FGD6, CX3CL1, TGM2, BCL3, KMO, RTP4, PTX3, JMY, HSPA6, XRN1, FRMD5, SLC25A25, ZC3H12A, GBP1, DUSP1, IFI44L, TJP1, NKX6-3, AMOTL2, ZC3HAV1, NFKB1, TRIM21, ADM, RGR, OAS3, JUN, PML, INHBA, SPEN, CD274, ZNFX1, TSC22D2, MX1, PMAIP1, USP31, PHACTR2, HSD11B1, NEDD4L, EDAR, TLE4, EIF2AK2, IFITM3, SOCS2, DUSP5, GLIPR1, FOSL2, EPSTI1, INHBB, ZBTB10, COL7A1, IL6, GADD45A, IGF2R, IL10RA, MMP13, SAMD10, MXD1, IL1A, TNFSF14, SEMA7A, OAS2, IFIT5, MAP3K14, SYNE1, TAP1, TRAF1, IFIH1, EIF2AK3, WEE1, BATF2, IGF2BP1, HERC5, B2M, FOS, PPP1R15A, ANKRD13B, SYNJ1, ANKRD1, RSAD2, ISG20, HLA-B, PTGS2, RELB, CCNL1, TNFSF13B, BIRC3, ZCCHC2, ANKRD18A, NEDD9, MAP3K8

Column: 13205_2023_3518_MOESM2_ESM.xlsx-Supplementary_Table_S7-Unnamed_12
Genes (25): EGR1, HDAC9, STAT1, KLF4, NFKB2, PIM1, ATF3, FOSL1, RELB, FOS, FOSB, JUNB, IRF1, TNF, IFNB1, TLR2, HES1, IL6, EGR2, NFKB1, CREBBP, BMP2, TNFSF12, JUND, JUN

Column: 13205_2023_3518_MOESM2_ESM.xlsx-Supplementary_Table_S7-Unnamed_14
Genes (33): STAT1, RELB, FOSL2, NFKB2, IFNB1, EGR1, TNF, KLF4, PIM1, ATF3, FOSB, TNFSF10, NFKB1, FOSL1, TNFRSF10B, FOS, IL6, IL6R, JUN, EGR2, HES1, TNFSF13B, IRF1, CREBBP, BMP2K, TLR2, TNFAIP1, TNFAIP3, HDAC9, TNFSF14, TNFAIP2, BMP2, TNFRSF21

Column: 13205_2023_3518_MOESM2_ESM.xlsx-Supplementary_Table_S7-The_nodes_participating_in_the_motif-related_subnetworks_of_the_SARS_down-regulated_DEGs_network
Genes (47): TWIST1, GATA3, MYCN, GFI1, FOXO3, NR1H3, RUNX1, STAT1, PRDM1, JUN, HNF4A, MYB, REPIN1, SMAD4, FOS, SPI1, E2F1, SNAI1, MYC, CTNNB1, BRCA1, ETS2, TFAP2A, SP1, HIF1A, MAPK14, JUND, STAT3, POU2F1, NFE2L2, HDAC1, EZH2, KLF5, ETS1, HMGA1, MXI1, TP53, POU5F1, NFKB1, KLF4, EGR1, BCL6, YY1, ESR1, NFIA, GATA2, CREB1

Column: 13205_2023_3518_MOESM2_ESM.xlsx-Supplementary_Table_S7-Unnamed_18
Genes (276): HDAC3, MBD2, BMP4, BRCA1, DNMT1, KLF8, KDM2B, PDLIM7, MYC, FOXO3, TAF15, SOX9, PPARG, LIN28B, KLF3, CREBBP, TRIM32, TAL1, RELB, ETV5, JAG1, JMJD1C, VDR, DDX5, PAX4, HOXA10, ZFP42, DTX1, TNFSF12, KDM2A, POU2F1, SNAI1, LEF1, IRF1, NR5A2, TCF4, IRF4, NFIA, CTNNB1, SOX4, TCF3, ASCL2, EED, AKT2, RPS6KA5, SP7, RARA, KMT2A, SNAI2, SREBF1, CCND1, GATA4, PIM1, CREB1, KLF9, NFKB2, STAT1, MYB, BANP, ZBTB16, ZBTB7A, RXRA, GRHL3, BPIFA1, HEY1, NR1H4, GATA2, GATA6, BCL6, MXI1, PLK1, CBFB, EHMT2, GLI1, TLR8, JUNB, STAT3, BCL2L2, MEF2A, CEBPB, NR1H2, BMP2, BMP6, IFNB1, NFIB, E2F2, TLX3, RBPJ, SMAD2, SOX2, NFE2, SRC, MEF2C, FOSB, DNMT3A, MYF6, KDM5B, KDM1A, MAPK14, PRMT5, RUNX3, ITGB3, TH, CDX2, HDAC2, MRTFA, IRF3, PPARA, ERG, RUNX2, PSMD9, TLX1, UBE2I, EHF, EMSY, YY1, TP53, KLF5, CEBPD, HDAC1, GRHL2, MITF, HNF4A, HMGA1, TWIST1, E2F6, CEBPA, FOSL1, PAX8, ETS1, PRDM1, KLF2, EGR3, MECP2, ATF4, E2F1, CUX1, ELK3, SUZ12, TP73, ETV4, NR2E1, TCF7L2, SREBF2, SRF, SP1, SON, TLR7, JUND, F2, AR, ESR1, NFE2L2, TFAP2A, RBBP5, NFKB1, NFATC1, VHL, SMAD3, MAX, MTA1, SIRT1, DPF2, DDX6, ZEB2, MECOM, HDAC4, GFI1, CAMP, E2F7, ARNT, SIX1, MEIS1, ETS2, AGO2, CDKN1A, TLR4, EP300, PKM, SMAD1, NKX2-5, MYOCD, HES1, PRKCA, FOXM1, SRSF1, EPAS1, MYOD1, NF1, AKT1, RUNX1, FLI1, HOXA9, BRD4, MUC1, FOXO1, HSF2, MYOG, E2F3, BRD2, TBX1, BMI1, KLF4, LIN28A, BMPR1A, IL1B, AKT3, MYF5, HNF1A, PBX2, PAX5, REPIN1, TEAD2, IFNG, TLR2, MNT, SPRR2A, TP63, HIF1A, RELA, EGFR, DDX53, TEAD1, PTEN, REL, KHSRP, JUN, KAT2B, EGR1, ESR2, NCOR1, NOTCH1, EZH2, FOXA2, MYCN, ZIC1, RREB1, FUS, CDKN2A, PELP1, HOXD10, FOXD3, BRD7, FOS, AHR, REST, DNMT3B, GATA3, ZBTB4, GATA1, IL4, BCR, KDM4A, SPI1, NR1H3, RUNX1T1, ZEB1, BMPR1B, FOXF2, POU5F1, TGFB1, NANOG, CDK4, FOXP3, IL6, YAP1, PBX1, MEN1, ELK1, USF1, NOTCH3, TNF, SMAD4, HOXB7, NFATC3, ATOH8

Column: 13205_2023_3518_MOESM2_ESM.xlsx-Supplementary_Table_S7-Unnamed_20
Genes (176): SP1, ELF3, POU2F2, E2F6, FOSB, ZBTB16, RORB, ELK1, SOX2, FOXA1, GLI2, ARNT, SMARCA2, KLF13, HDAC2, PITX1, WT1, PLAU, NR2C2, CUX1, THRB, HNF1A, SP4, RARA, HMGA1, KLF4, PURA, FOXA2, MYC, KLF5, EGR1, GFI1, FOSL1, TP53, CEBPD, NME2, XBP1, SND1, ERG, IRF2, FOXF2, POU3F2, USF2, POU2F1, MAFB, RUNX1, VDR, SPI1, TEAD4, TWIST1, MYCN, REPIN1, CBFB, NKX3-1, PRDM1, NFATC2, CBX5, NR2F1, HIF1A, HIVEP1, TFAP2A, TP63, MXI1, ETS2, FOXO3, NF1, HDAC1, AHR, NR5A2, CREB1, GATA3, ATF1, ESR1, CDX2, SREBF1, RBPJ, FOXM1, FOXC1, PPARA, NR2F2, HNF4A, GATA2, ZNF281, DDIT3, NFIL3, NFE2L2, BCL6, E2F1, CEBPE, NCOA1, SAMD9L, MAPK14, CRTC1, STAT1, NFIA, TWIST2, SNAI1, LEF1, MAX, CREM, MEF2A, USF1, GATA6, GABPA, BRCA1, MYB, ELK4, CRX, JUND, KLF11, ATF2, ETS1, ZBTB7A, STAT5B, PCBP1, PPARD, JDP2, TCF4, UBTF, HDAC4, LTF, IRF7, SRF, POU5F1, SMAD4, RUNX1T1, HINFP, JUNB, NR1H2, ATF6, YBX1, CTCF, THRA, NFYA, SPIB, MTF1, ZFHX3, NR3C1, NFKB1, ATF4, NR1H3, PPARG, EZH2, YY1, HOXA5, APEX1, SNAI2, PGR, ZNF148, TCF3, RXRA, IKZF1, SP3, RELA, SMARCA4, JUN, CACYBP, FOS, NFIC, STAT3, TEAD1, TBP, MITF, CRTC3, CEBPB, FOXL1, CTNNB1, E2F4, TFAP2C, RUNX2, POU3F1, IKBKB, IRF1, NR1I2, FOXD1, SREBF2

Column: 13205_2023_3518_MOESM2_ESM.xlsx-Supplementary_Table_S7-Unnamed_24
Genes (193): ATP5F1C, CD44, BTBD8, NUP43, SLC66A3, FCHO2, ADH5, GALM, ATRN, PPARGC1A, GSTM4, RBBP9, GCSH, TCN1, AZGP1, OSGEPL1, RPL14, TMPO, SULT1E1, HPGD, RSRC1, LDHD, BPNT1, ALG1, PPA2, DDC, CDCA7L, GPAM, PLLP, STAU2, RALBP1, GOLM2, USP13, MTCH2, ASRGL1, TMEM170B, SLCO4C1, MRPL49, EPHX2, SMAP1, CANX, XPNPEP3, PREPL, TSPAN12, MMUT, ZFYVE9, RPL15, ACO1, UQCRC1, CCNG1, ALDH7A1, RPL31, MRPL30, EIF4B, FGGY, FAABTP, STYX, ATPSCKMT, SDHD, CEP63, ZNF616, ALDH5A1, ZNF664, MBNL3, BACE2, VAV3, ODAM, GGCX, GSTK1, TMEM97, ABHD14B, PARN, GCHFR, CTH, EI24, RPL7, CCDC88A, NPNT, HEXA, YPEL2, CYCS, GCAT, EXOC5, ATP11B, AIF1L, SLC2A13, ZDHHC20, FNBP1L, SUPT16H, CARHSP1, CLIP2, GPX2, ACADSB, CCDC25, CISD2, UGT2B7, FXYD2, SKIC3, GATM, TSC22D3, EXOSC6, RPL13, APIP, RDH10, CD302, SAMD13, PHB1, CDC40, ETFDH, SHISA2, VPS41, SLC40A1, UBE2W, SCRN3, ALDH6A1, FGF7, APPL1, SIVA1, FBXO3, PXMP4, CHST9, HOXB13, ANG, ERLIN2, EML4, ZBTB41, TRAK1, ZNF148, PDK3, TRAK2, ACAT2, NDUFA5, AHNAK, SPTLC3, DDB1, SHMT1, ANK3, RTN3, RIMKLA, KCNE3, POLD3, ERBB3, COMMD7, BANF1, FAM162A, SH3BGRL2, GLUD1, RPL22, CA11, GOLIM4, CCDC47, MAN1A2, DST, ITM2A, PTGR3, TBC1D8, NDRG2, HOOK1, DPY19L4, UBA52, NDUFC2, PARS2, GOT1, RPL23A, SVIP, GOLGA7, IMMT, NOXO1, PROS1, FAM3D, TMEM106C, RACGAP1, ATP5MC2, PPM1L, SSR1, SMARCD2, PSIP1, GALNT4, NEK2, DHCR24, SIAE, BLTP1, SAMD12, LSM11, PDE11A, TAF9B, GPD1L, OXCT1, NTS, FGFR2, HLTF, CTBP1, RPL36A

Column: 13205_2023_3518_MOESM2_ESM.xlsx-Supplementary_Table_S8-Unnamed_2
Genes (286): CDK4, TAF15, ILF3, JUNB, MAX, TRIM32, NR1H2, GRHL2, AR, KDM5B, E2F2, FOSB, SMAD2, EPAS1, BRD7, ERG, RUNX1T1, STAT3, RELA, EHMT2, POU2F1, BRD2, RBPJ, RUNX1, MYF5, SPRR2A, RUNX2, BCR, KLF8, SRSF1, AKT1, ARNT, CEBPB, KLF9, PRDM1, HMGA1, RBBP5, FOS, BMPR1A, PAX5, NR5A2, NFE2L2, MYOCD, MECP2, MYC, IL6, FUS, GLI1, NFATC1, EGR3, AHR, RPS6KA5, KLF3, EED, MTA1, DNMT3B, FOXD3, ASCL2, BCLAF1, MYCN, IRF3, JUND, DTX1, RXRA, CCND1, SPI1, JMJD1C, PBX1, NAB2, TCF7L2, ZFP42, SMAD3, TGFB1, HDAC3, NFE2, MYOD1, FOXO1, DPF2, YAP1, SNAI2, ETV5, PIM1, CBFB, KLF2, MRTFA, ATOH8, TCF3, BCL6, GFI1, NR2E1, SRC, TWIST1, ITGB3, BMP6, PELP1, PSMD9, ZEB1, FOXM1, IRF4, REST, MEF2C, TAL1, VDR, KLF4, CTNNB1, HOXB7, BANP, ZBTB7A, TBX1, TEAD2, PRKCA, PPARG, PAX8, EMSY, TEAD1, SON, KLF5, PKM, MUC1, FOXO3, REL, GATA1, NFIB, ETS1, KMT2A, SREBF1, KDM2A, TLR2, KDM1A, TP53, GATA2, AGO2, SP7, PLK1, SOX2, SOX4, GATA6, NOTCH3, NANOG, MECOM, CUX1, TNFSF12, EGR2, ESR2, NR1H3, LIN28B, TLX3, ZEB2, EGFR, BCL2L2, SNAI1, DNMT1, PAX4, PITX2, CDKN2A, DNMT3A, NR1H4, PCGF2, E2F7, NFIA, TLR7, NOTCH1, CREB1, MYOG, FOXF2, SREBF2, CEBPD, SUZ12, E2F6, TNF, SIRT1, HSF2, MITF, NFKB2, SOX9, ETV4, BRCA1, ZBTB4, TLR4, DDX5, SP1, EP300, KAT2B, MAPK14, HEY1, GATA4, IRF1, ZBTB16, TCF4, CDX2, MEN1, ZIC1, TH, FOXA2, FLI1, HOXA10, BMPR1B, DDX53, REPIN1, IL4, HNF4A, TLX1, E2F1, MYB, RREB1, CAMP, ELK1, USF1, KDM4A, HNF1A, MXI1, BMI1, MNT, F2, JUN, GATA3, MBD2, STAT6, ATF3, YY1, BPIFA1, HDAC2, CDKN1A, FOSL1, ATF4, BMP4, SMAD1, HOXD10, SRF, TP73, E2F3, DDX6, ETS2, TP63, CEBPA, EZH2, AKT2, NFKB1, TLR8, PPARA, ELK3, TFAP2A, PBX2, ESR1, JAG1, RELB, NCOR1, EGR1, MEF2A, HIF1A, POU5F1, RARA, SMAD4, BHLHE40, BMP2, MYF6, GRHL3, RUNX3, EHF, UBE2I, FOXP3, MEIS1, LMO2, HDAC1, NF1, VHL, IL1B, PTEN, IFNB1, KDM2B, KHSRP, HDAC4, NFATC3, BRD4, CREBBP, HES1, HOXA9, PDLIM7, STAT1, NKX2-5, PRMT5, LEF1, AKT3, LIN28A, IFNG, SIX1

Column: 13205_2023_3518_MOESM2_ESM.xlsx-Supplementary_Table_S8-Unnamed_5
Genes (76): SP1, ATF3, TP53, CEBPD, STAT3, HIF1A, RREB1, KLF5, E2F6, EZH2, NFIA, SNAI1, BCL6, ZEB1, STAT1, BRCA1, NFKB1, NFE2L2, JUN, ESR2, HDAC1, EP300, YY1, ESR1, EGR2, FOS, FOSL1, CEBPA, FOXO3, POU5F1, ILF3, JUND, GATA2, SPI1, SMAD3, FOSB, SOX4, REPIN1, MYCN, JUNB, RELB, DNMT1, REST, TCF3, NR1H3, RELA, POU2F1, E2F1, HMGA1, PRDM1, ETS1, RUNX1T1, MAPK14, HNF4A, GFI1, SIRT1, GATA3, NANOG, ETS2, TFAP2A, EGR1, MTA1, KLF4, SOX9, REL, MYC, TWIST1, CREB1, PBX1, SMAD4, MXI1, CTNNB1, RUNX1, ZEB2, MYB, SREBF1

Column: 13205_2023_3518_MOESM2_ESM.xlsx-Supplementary_Table_S8-The_nodes_participating_in_the_motif-related_subnetworks_of_the_COVID-19_down-regulated_DEGs_network
Genes (49): ESR1, GATA2, POU5F1, MXI1, MYB, STAT3, HIF1A, GATA3, PRDM1, JUND, SP1, NFKB1, NFIA, SNAI1, JUN, SIRT1, POU2F1, RUNX1, BRCA1, REST, FOS, SMAD3, TP53, HNF4A, SPI1, ETS2, STAT1, SMAD4, EP300, MYCN, PBX1, MAPK14, MYC, HMGA1, GFI1, CREB1, KLF5, KLF4, NFE2L2, EGR1, YY1, REPIN1, ETS1, E2F1, RREB1, BCL6, ESR2, NR1H3, FOXO3

Column: 13205_2023_3518_MOESM2_ESM.xlsx-Supplementary_Table_S8-Unnamed_12
Genes (276): NFE2L2, REST, PAX8, PBX2, TWIST1, PRDM1, MECP2, TAL1, SP7, SNAI1, KLF4, TCF4, SMAD1, AKT1, GRHL3, BMP4, HDAC2, MTA1, ELK1, NANOG, SUZ12, AKT2, ZBTB16, ITGB3, KMT2A, CAMP, MUC1, NOTCH3, HOXA9, MYB, IRF4, GATA3, HIF1A, RBPJ, JAG1, HNF4A, DDX53, NFATC3, DDX6, ZBTB4, CUX1, MAPK14, MYF6, AR, ELK3, ESR1, SPRR2A, VDR, E2F6, RARA, TLR7, CREB1, BCL6, HOXB7, MAX, DTX1, RPS6KA5, SNAI2, GATA6, SP1, FOSL1, NKX2-5, EHMT2, PIM1, PKM, NR1H3, FOSB, FOS, SPI1, YAP1, KDM2A, TRIM32, ATF3, LIN28B, TGFB1, GATA1, EZH2, TLR4, SRF, KAT2B, EGFR, SREBF2, FOXP3, REPIN1, ETV4, NFIA, ZEB2, MYF5, GFI1, PTEN, HOXA10, MYOD1, KLF8, GATA4, HDAC3, SREBF1, BRD4, LIN28A, EPAS1, MXI1, TP73, ZFP42, TLR8, CEBPA, E2F3, LEF1, FOXF2, IFNG, CEBPD, KLF9, MNT, ESR2, GRHL2, BRD7, TFAP2A, KDM5B, FUS, TP63, SIX1, RXRA, SOX9, CTNNB1, BPIFA1, MECOM, ETS1, MYCN, SOX2, TAF15, RREB1, TEAD1, ASCL2, EGR3, PLK1, EP300, NFIB, ILF3, HEY1, DPF2, RUNX1, JUN, BMP2, NFATC1, FOXA2, ETS2, PPARA, SON, CCND1, GLI1, KLF2, BCR, USF1, IRF1, MEF2C, NFKB2, NR1H2, TCF7L2, NFKB1, ZIC1, RELB, IL4, RBBP5, SOX4, DDX5, DNMT3A, RUNX3, PRMT5, ERG, FLI1, E2F2, NR1H4, YY1, HDAC1, PRKCA, HDAC4, TCF3, SRSF1, ZBTB7A, BMI1, IFNB1, NR5A2, BMP6, MEIS1, JUNB, SMAD2, KDM4A, TLX3, FOXO3, GATA2, AKT3, MBD2, BRD2, MEN1, RUNX1T1, SIRT1, STAT3, IL6, TBX1, HMGA1, REL, IRF3, CDX2, NFE2, BCL2L2, EMSY, RUNX2, CBFB, FOXD3, EED, NOTCH1, HES1, JUND, PAX4, AHR, PPARG, ZEB1, KDM1A, ARNT, E2F1, CDK4, TP53, PDLIM7, CDKN2A, MITF, MRTFA, IL1B, BMPR1A, HOXD10, TH, EGR1, VHL, NCOR1, PSMD9, KLF5, TNFSF12, KDM2B, ETV5, TLR2, POU2F1, AGO2, POU5F1, MYOCD, F2, STAT1, FOXM1, RELA, CDKN1A, PELP1, DNMT3B, JMJD1C, TEAD2, FOXO1, ATOH8, KHSRP, DNMT1, MEF2A, SMAD4, BANP, E2F7, BRCA1, EHF, CREBBP, PBX1, PAX5, HNF1A, TLX1, UBE2I, SRC, MYC, ATF4, KLF3, SMAD3, BMPR1B, HSF2, TNF, MYOG, CEBPB

Column: 13205_2023_3518_MOESM2_ESM.xlsx-Supplementary_Table_S8-Unnamed_15
Genes (194): CRTC1, CREB1, CBFB, NFE2L2, KLF4, MTF1, JUN, STAT3, POU2F1, SMARCA2, E2F1, CREM, MAX, POU5F1, KLF5, IRF2, EGR1, SP1, NR1I2, SNAI2, GATA2, RELB, STAT6, UBTF, ZBTB7A, NR1H3, PURA, SMAD4, NFKB1, SP3, TEAD1, RREB1, PGR, HSF1, ATF2, GLI1, JUND, RARA, LTF, SP4, HMGA1, NFYB, RELA, PLAG1, HIF1A, MEF2A, FOS, NKX3-1, POU3F1, KLF11, REST, RORB, CPEB1, STAT5B, MYCN, RUNX3, NFATC3, FOXA1, ATF6, CEBPE, SOX2, ATF3, POU3F2, E2F4, IRF7, SPI1, VHL, HNF1A, PPARG, SNAI1, SAMD9L, HDAC2, CACYBP, APEX1, FOSB, XBP1, GLI2, ZNF148, HLF, PITX1, YY1, ETS2, ELK4, SRF, TFAP2A, HNRNPK, CRTC3, GFI1, TBP, NR3C1, EP300, FOXD1, MYC, RUNX1T1, PPARA, ESR1, BCL6, MYBL2, BRCA1, RFX1, PCBP1, SPIB, PARP1, ATF1, ELF3, SIRT1, STAT1, SMAD3, FOXO3, TCF4, NFE2L1, RB1, RBPJ, NR5A2, TEAD4, THRA, NFIA, PBX1, GATA3, HNF4A, MAPK14, KLF13, PAX6, FOXC1, RUNX1, SOX9, CEBPD, NFIC, SND1, ELK1, EPAS1, GABPA, HINFP, AHR, IRF1, NFATC2, TP63, MXI1, CBX5, RUNX2, ARNT, HOXA5, NR4A2, GTF2I, ZFHX3, HIVEP1, MYB, VDR, PRDM1, USF2, TCF3, PLAU, MEN1, GATA6, CRX, NR1H2, SREBF1, TP53, TFAP2C, EIF4EBP1, POU2F2, CTCF, NFIL3, LEF1, USF1, WT1, FOXL1, REL, THRB, NFYA, JDP2, JUNB, PPARD, ZBTB16, ESR2, FOXM1, NR2F1, ZNF281, IKZF1, SREBF2, FOSL1, REPIN1, CEBPB, KLF2, TRERF1, FOXF2, RXRA, ERG, ATF4, MITF, E2F6, NCOA1, ETS1, MAFB

Column: 13205_2023_3518_MOESM2_ESM.xlsx-Supplementary_Table_S8-Unnamed_18; 13205_2023_3518_MOESM2_ESM.xlsx-Supplementary_Table_S8-Unnamed_20
Genes (6): BMP4, DDIT3, TCF4, FOXO1, PBX1, MAFB

Column: 13205_2023_3518_MOESM2_ESM.xlsx-Supplementary_Table_S8-Unnamed_23
Genes (182): HMGN5, COL1A1, ADCY5, AMDHD2, RPL21, GULP1, FOXN1, LIMCH1, ABHD14A-ACY1, CYRIA, ZNF273, SEMA3E, PADI3, PBLD, PPARGC1A, GCNT4, BLNK, MAN1C1, KLHL21, FPGT, LOXL4, RAB26, ADCY1, CMYA5, EPHA4, PBX1, MME, TLL2, SPRED3, KRT15, FAM161B, CAMKK1, PLA2G4F, GXYLT1, ANKMY1, PDE5A, NPTX1, FAM171B, CLDN23, CDKN2C, PTPRZ1, BMP4, MAP7D2, SERTAD4, DUSP10, CENPA, TSPAN10, VAV3, SNAI3, TGFB3, OLFML2A, RAB15, CREG2, IYD, TFCP2L1, WNT9A, PLCXD2, STX1B, PRKACB, BEX2, ADPRH, TCN1, MYO3B, RAP1GAP, MAOB, ZXDA, MCOLN3, NLGN3, CCDC121, MN1, CYP4F3, RAB43, ZNF488, LY6D, MBOAT1, CD36, HSD17B3, LCA5, RTN4R, TSC22D3, PROS1, KLHL4, KLHL13, MAMDC2, NUDT13, NUPR1, NEU1, CXXC5, ALDH3A1, EAF2, WDR81, EYA1, MYLK, SOX6, PALM2AKAP2, ITGA11, IRF2BPL, CASD1, NANOS1, FAM110A, FOXO1, SLC9A9, PDK4, ELAVL2, PRODH, CHAC1, TP53INP1, FNIP2, STK32A, ZNF324B, BMP7, FRY, SYNE1, CENPP, EEIG1, APBA1, NR1D2, DDIT3, POLE2, PRR15, CEMP1, YPEL1, ZBTB7C, DLL4, SEMA6D, SENP8, FGF1, SPATA6, CLCA2, CCDC15, PVRIG, SCN2B, CILP2, MAF, FLCN, NPAS1, RAB30, KRT4, PRSS16, PILRB, PRRT2, PCDH7, ARHGEF6, CD86, TMT1A, ZNF566, NHLH2, PHTF2, FAM131B, NT5DC2, FRAT1, FBLN2, TCF4, RO60, BBOX1, VIPR1, AHNAK2, SLC27A6, IL6R, SMPD1, EXTL2, POU2AF1, LGI3, ENPP5, PCDHAC1, SYDE2, NID1, CACNB4, MANEA, PRRT3, CXCL14, PLA2G4C, RBM20, HPGD, SPTLC3, MPP2, PCDHA12, TAGLN, MAP3K14, CTSH, GPNMB, FAM13C

Column: 13205_2023_3518_MOESM2_ESM.xlsx-Supplementary_Table_S9-Unnamed_2
Genes (403): EBAG9, BIK, NRCAM, SSX2IP, ERI2, UBLCP1, CMPK2, IGFL1, PPAT, TM4SF20, MNS1, ZG16B, UTP15, KATNBL1, HHIPL1, WBP4, VNN1, NUCB2, CASP10, PRELID2, SP140L, FKBP14, CDC42EP2, CHST2, EIF1AY, RBP7, C1S, PI3, MARCO, POLR3G, KRT23, KIN, PRIM1, STAT5A, RND1, DENND4A, KCTD6, PLEKHG7, MASTL, LYSMD2, PTPRE, ZNF92, TIGD2, MSLN, AASDHPPT, PDGFB, FAM111B, SERHL2, RHOF, NAMPT, IQGAP2, TUBB3, SULT2B1, PDK4, CRCT1, GSAP, G0S2, SAT1, NOSTRIN, HAS2, BRIX1, RBP4, ARHGAP24, ELAC1, PDZK1IP1, EFNA1, ZNF277, PSIP1, RHOV, MYZAP, EREG, HAUS3, RELT, MOB4, SNX14, MAFF, STOML1, THNSL1, PLOD2, ZC3H15, ANKRD12, HSD17B2, PRPF40A, LRG1, TTC39B, NCK1, CEP290, AOX1, ALG11, DRAM1, ESF1, HELZ2, LCN2, TMEM171, OSBP2, PODXL, ALOX15B, SMC3, SLC28A3, LIG4, SERPINI1, LGALS3BP, ZCCHC7, C1QTNF1, PTGER2, XDH, RECK, HAT1, FGG, TRIM34, LEPR, SEMA3A, KRABD5, SGPP2, CES1, UPK2, MTERF3, ZNF680, NCCRP1, ADAMTS6, TUBA1C, TNFSF15, HBEGF, IRAK2, ZFP28, CSGALNACT1, N4BP3, PHF11, HYAL1, CETN3, BPGM, SERPINB7, EIF3J, DUOX2, CFH, U2SURP, SGO1, CTNNAL1, PLAT, GLCE, NOD2, MSANTD3-TMEFF1, EPB41L3, GPCPD1, CTSS, SLC25A37, PRPF39, PPIG, STEAP1, TIGD7, VTA1, PGLYRP4, S100A8, ZSCAN30, TMEM67, THOC2, TNC, ATP12A, FGA, APOL6, AREG, RPF1, ZNHIT6, SSB, UQCRB, B4GALNT2, LYPLAL1, STK17A, WNT7A, TBC1D31, KRT75, TMEM267, KRT222, CXCL16, ZFP57, TNFAIP6, HEPHL1, IZUMO4, SNAPC1, E2F5, ASIC1, TAF1A, TUBA1A, TC2N, ZP3, STC1, IKBKE, OLR1, APOL1, RASSF9, ZC3H12C, PLSCR1, SAMHD1, XRCC4, KRT24, MIOS, MMP1, IPMK, ZNF326, S100A9, S100A12, KLHL23, RUMY2, CIMAP1B, RPAP3, CWC22, GREM1, IFNGR1, SLC6A14, UBE2V2, RPL22L1, TGM5, SMARCA5, SPRY4, COPS2, NUDCD1, MORC3, SNAP25, UBE2W, CXCL5, SLAMF9, CCDC18, TRIM47, KCNJ2, SERPINB4, SLC2A6, PDLIM5, USP16, TMEM106B, SMC6, MYEOV, S100P, ZSWIM4, PHF3, OTUB2, ZNF530, MMD, CASP8AP2, HSPE1-MOB4, PTGR2, NMI, BCL2A1, NUP62CL, LRIF1, ZNF184, FEZ1, CXCL8, TRDMT1, GRAMD1B, COL8A1, ZBED2, SLPI, SPRR1A, SLF1, FLRT3, FAM133B, NFKBIZ, SERPINB1, CLEC4E, DEK, BBIP1, TRIM25, DNAJC2, TNIP1, MIX23, CWH43, LGALS9, EFCAB7, BLZF1, CCDC91, ZNF430, FILIP1, IFT81, SETDB2, TEX9, P4HA1, FBXW7, ZBTB6, SPMIP8, SMARCAD1, ZNF792, RAET1L, PLA2G4A, UGT1A7, MMP10, PTER, GTPBP10, DNAI4, ARHGAP25, TYMP, CHORDC1, FGB, SPRR2D, ERAP2, RNF122, RPS6KL1, ADAR, INTS6, RHCG, ITGB2, DDX28, IL33, IER3, TDRD3, KRCC1, CORO1A, POLI, PDS5B, KCNH2, PID1, SRFBP1, GTF2H2C, P2RY6, USP45, SLC39A8, DUOXA2, CEBPZ, MRPL42, SERPINA3, MYNN, MAP9, ZNF624, BIVM-ERCC5, PTPN12, BID, MRGPRX3, SPRR2E, RSBN1L, NUP54, TGM1, HACE1, ZMYM5, KYAT3, FAM167A, C1R, RNF5, GCA, SLITRK6, ITGA5, S100A7, ANXA9, THEMIS2, SLC13A5, CEP70, IL7R, PIGK, LRRC49, IRAK3, CFB, DKK1, GPR141, KTN1, KYNU, PRSS3, NBPF14, GBP3, IL1RAP, CCDC24, PAK1IP1, POLK, LIF, PSMG4, SUCLA2, TLCD1, UCHL5, DNAJC25, TEX15, SMIM11, GPR176, ASB2, SYT1, TATDN1, HORMAD1, USP53, ZNF518B, HLA-F, SUB1, MUC21, EHD1, CENPQ, HLTF, GBP2, ZNF519, ASS1, CRYZL1, LENG9, C2CD4C, EAF2, PIBF1, MYPN, TAF1D, ANGPTL4, CYP27B1, LOX, TBCA, PAIP2, UBA6, ZNF169, CDH1, SMARCA1, GNPDA2, USO1, C5

Column: 13205_2023_3518_MOESM2_ESM.xlsx-Supplementary_Table_S10-Unnamed_2
Genes (139): PURA, FOSL2, LONRF3, SMAD7, DUSP4, PLAUR, NFKB1, HLA-B, ZBTB7A, C3, HLA-C, TFAP2A, CREB5, REPIN1, THRB, MEF2D, CTNNB1, JMY, PER1, TSC22D2, PARP1, TWIST1, STAT2, ELK1, PPM1K, KLF2, TCF7L2, ZBTB10, PTGS2, TNFAIP3, SLC25A25, EZH2, TRAF1, HHIP, THBS1, LATS2, CD274, WT1, ZNFX1, CD55, ADM, NEDD4L, RUNX3, HSPA6, IGF2, KRT80, POU2F1, GATA6, HMGA1, SP110, AHR, CREB1, RREB1, SMAD4, SPIB, CREBBP, STAT1, FOXC1, ABL1, TNF, PMAIP1, RAB30, RBPJ, DOT1L, FOXO1, WEE1, YY1, FOS, RRAD, TNFRSF10B, N4BP1, SLC6A4, SP1, SRF, CCL5, ATF3, FOSL1, CLOCK, SIK1, ZFHX3, CEBPB, HIF1A, SEMA7A, AKAP12, FOXO3, PRDM1, DYRK1A, STAT3, DUSP10, B2M, NR3C1, PTPN14, ZNF281, TRIB1, DUSP8, ESR1, ETS1, ICAM1, SOD2, REL, BCL3, IRF1, NR5A2, PHACTR2, ELK4, RELA, SERTAD2, PTP4A1, BBC3, JUN, IL6, PLAG1, BACH2, MYCN, EGR1, UBTF, RASGRP3, HNF4A, ATM, E2F6, AMOTL2, RUNX1, ZNF148, KLF6, REST, MYC, EDN1, NFIC, MXD1, TNFSF14, MACC1, MAPK14, KLF4, PIM1, TP53, THRA, GOLGA8A, TENT5A, BRD2

Column: 13205_2023_3518_MOESM2_ESM.xlsx-Supplementary_Table_S10-Unnamed_4
Genes (132): ESR1, ATM, THRB, MEF2D, GATA6, MACC1, LATS2, MAX, RAB30, POU2F2, BBC3, KLF2, RRAD, ZBTB10, UBTF, ZNF281, NR2C2, ELK1, PTPN14, SMAD7, SP110, CREB1, FOXO1, ADM, CLOCK, TCF7L2, REPIN1, SERTAD2, STAT3, ZFHX3, CEBPB, STAT2, REL, TWIST1, ZCCHC2, EGR1, TNFAIP3, E2F6, DUSP4, THRA, CD274, PMAIP1, HHIP, SPIB, SP1, TSC22D2, JMY, DOT1L, ZNFX1, PARP1, RREB1, THBS1, REST, MYC, CD55, RUNX1, YY1, TFAP2A, FOXO3, KLF13, RBPJ, KLF6, MAPK14, ABL1, SMAD4, SRF, EZH2, EDN1, HMGA1, PIM1, HOXA9, PPM1K, HNF4A, RUNX3, ZNF148, VDR, PPARA, SLC6A4, PURA, AHR, IGF2, HIF1A, ETS1, FOS, TENT5A, C3, CREBBP, PER1, ELK4, PTP4A1, MYCN, WT1, FOXC1, LONRF3, PLAG1, CTNNB1, APEX1, SIK1, EP300, DYRK1A, PHACTR2, POU2F1, WEE1, TP53, SNAI2, MTF1, FOSL2, TRIB1, SEMA7A, NR3C1, NFIC, TEAD1, ZBTB7A, E2F1, GOLGA8A, RELA, MXD1, SREBF1, ESR2, FOSL1, TRAF1, BACH2, JUN, KRT80, HLA-C, B2M, RB1, N4BP1, NFKB1, HSPA6, TNFRSF10B, AMOTL2

Column: 13205_2023_3518_MOESM2_ESM.xlsx-Supplementary_Table_S10-The_hubs_bottlenecks_in_the_SARS_down-regulated_DEGs_GRN
Genes (166): DDB1, MYC, ALG1, PXMP4, ZBTB16, SNAI2, ZNF664, FOS, CREB1, EGR1, FAABTP, ZNF616, REPIN1, TSC22D3, FXYD2, HNF4A, GOLIM4, SSR1, DST, TMPO, NR3C1, ZFHX3, EI24, RSRC1, HEXA, MYCN, STAT3, LDHD, HIF1A, PPM1L, APPL1, XPNPEP3, MAX, PPARA, NR1H2, RPL23A, YPEL2, NDRG2, CBX5, EXOSC6, SOX2, MXI1, RTN3, ZDHHC20, CD44, RARA, SRF, RELA, NPNT, RPL14, FCHO2, CTH, CEBPB, NFIC, CCNG1, NUP43, SREBF1, PPARGC1A, PDE11A, ALDH5A1, APEX1, POU2F1, GATM, ZFYVE9, ZNF281, AHR, ERBB3, LSM11, RUNX1, POU2F2, UBA52, RDH10, MRPL49, MITF, PLLP, UBTF, CTNNB1, CARHSP1, E2F1, SREBF2, NR2C2, WT1, RALBP1, RACGAP1, ESR1, TEAD1, CYCS, KLF13, SMAD4, GOLGA7, TMEM170B, DPY19L4, EML4, CCDC47, CISD2, HOOK1, SHMT1, TRAK1, EXOC5, ELK1, ALDH6A1, HINFP, ETFDH, VAV3, FOXO3, CHID1, NFYA, HOXB13, RBPJ, DHCR24, TCF3, TFAP2A, EZH2, GALM, POLD3, SPIB, FOXC1, NFKB1, THRB, HMGA1, TWIST1, VDR, ETS1, BPNT1, BACE2, NDUFA5, ANK3, NR2F2, SP4, POU3F1, GLUD1, THRA, ZBTB7A, ADH5, PDK3, GATA6, FGFR2, CTBP1, MAPK14, GGCX, PURA, SIAE, MBNL3, PTGR3, GALNT4, SAMD12, CANX, FNBP1L, ABHD14B, ELK4, SP1, ANG, JUN, E2F6, SPTLC3, EPHX2, STYX, ACADSB, TP53, YY1, SDHD, SHISA2, MAN1A2, ZNF148, SUPT16H, GPAM

Column: 13205_2023_3518_MOESM2_ESM.xlsx-Supplementary_Table_S10-Unnamed_12
Genes (149): RUNX1, MAPK14, NPNT, ZNF664, YY1, TP53, EPHX2, SDHD, FOXO3, APPL1, BACE2, FOS, SUPT16H, EML4, ALDH5A1, CEBPB, NR2C2, CBX5, E2F6, HNF4A, GOLGA7, MAN1A2, MBNL3, ANG, YPEL2, SOX2, ZBTB7A, RACGAP1, NUP43, ERBB3, POLD3, ZDHHC20, EI24, MRPL49, HMGA1, CYCS, VAV3, GPAM, SPIB, GLUD1, CTNNB1, PDK3, POU2F1, MAX, RBPJ, HOXB13, NDUFA5, TSC22D3, ALDH6A1, RPL22, TMEM170B, ELK4, EXOC5, VDR, RTN3, ESR1, ZNF281, SMAD4, ACADSB, SREBF1, RPL23A, MTF1, RSRC1, NR3C1, GALNT4, MYC, GATA6, ZFHX3, KLF13, FOXC1, FCHO2, TCF3, STAT3, CREB1, GATM, PPARGC1A, NDRG2, DHCR24, SAMD12, JUN, TMPO, PITX2, PCBP1, EZH2, NFKB1, PTGR3, HOOK1, NFIC, REPIN1, GGCX, SHISA2, RDH10, ZNF148, CCDC47, ITM2A, ANK3, PLLP, APEX1, UBTF, CCNG1, SNAI2, TEAD1, ELK1, CBFB, FNBP1L, RELA, HIF1A, RPL14, POU2F2, ADH5, E2F1, PPM1L, ETS1, GOLIM4, TWIST1, RXRA, FXYD2, SSR1, THRA, XPNPEP3, THRB, CANX, CTBP1, SP1, AHR, MYCN, CARHSP1, WT1, DPY19L4, ALG1, SPTLC3, MITF, GALM, SRF, FAABTP, PURA, SHMT1, PXMP4, HEXA, LDHD, CISD2, PDE11A, BPNT1, STYX, CD44, DDB1, PPARA, ZNF616, DST

Column: 13205_2023_3518_MOESM2_ESM.xlsx-Supplementary_Table_S10-Unnamed_14
Genes (152): EXOC5, THRA, NR3C1, GATA1, HOXB13, PDE11A, GOLIM4, RBPJ, DST, PPARG, ADH5, TMEM170B, SRF, REPIN1, E2F6, NUP43, CYCS, RPL23A, SSR1, RDH10, FOS, FNBP1L, MAN1A2, ZBTB7A, YY1, SNAI2, SPIB, MTF1, SPTLC3, TCF3, PURA, ELK1, RPL22, NFKB1, RSRC1, PPARGC1A, UBTF, BPNT1, ANK3, GATA6, YPEL2, EPHX2, CEBPB, HOOK1, RUNX1, TCF4, ESR1, SOX2, SDHD, PDK3, MYC, SREBF1, TWIST1, RPL14, MBNL3, HIF1A, CISD2, TFAP2A, TSC22D3, MYCN, DDB1, ZDHHC20, PPARA, LEF1, HMGA1, CREB1, JUN, VAV3, POU2F1, ZNF616, HEXA, ZFHX3, EML4, CTBP1, RACGAP1, NR5A2, GLUD1, KLF13, APEX1, CARHSP1, TEAD1, CTNNB1, PPM1L, FXYD2, STYX, CD44, ZNF664, DPY19L4, MRPL49, GPAM, MITF, RELA, POU2F2, ANG, ALDH5A1, GALNT4, WT1, TMPO, LDHD, CCNG1, FOXL1, DHCR24, GALM, GGCX, ELK4, THRB, SHISA2, SAMD12, ERBB3, FCHO2, SUPT16H, CBX5, SP1, XPNPEP3, ETS1, NDRG2, MAPK14, MAX, CCDC47, CANX, GATA2, APPL1, ZFYVE9, FAABTP, HNF4A, ZNF148, ZNF281, TP53, VDR, EZH2, SMAD4, NR2C2, E2F1, PXMP4, ALDH6A1, NFYA, PLLP, ALG1, AHR, GOLGA7, NFIC, EI24, BACE2, FOXC1, FOXO3, RTN3, STAT3, PTGR3, POLD3, SHMT1, GATM, NPNT

Column: 13205_2023_3518_MOESM2_ESM.xlsx-Supplementary_Table_S11-Unnamed_2
Genes (32): ESR1, SMAD3, MYCN, HNF4A, HIF1A, E2F1, TNF, TP53, STAT3, EGR1, SMAD4, YY1, IL6, MYC, EZH2, FOXO3, CREB1, KLF4, JUN, REL, RELA, PRDM1, STAT1, ETS1, REST, SP1, ZEB1, NFKB1, TWIST1, SOX4, HMGA1, POU2F1

Column: 13205_2023_3518_MOESM2_ESM.xlsx-Supplementary_Table_S11-Unnamed_4
Genes (31): IL6, STAT1, JUN, SOX4, HNF4A, SMAD4, ESR1, MYCN, REL, REST, HIF1A, POU2F1, RELA, TWIST1, SMAD3, E2F1, TP53, NFKB1, YY1, TNF, EGR1, EZH2, ETS1, HMGA1, KLF4, SP1, CREB1, FOXO3, PRDM1, ZEB1, STAT3

Column: 13205_2023_3518_MOESM2_ESM.xlsx-Supplementary_Table_S11-The_hubs_bottlenecks_in_theCOVID-19_down-regulated_DEGs_GRN
Genes (171): TMT1A, ZXDA, EPHA4, TCF4, MAPK14, JUN, SP1, RELA, EGR1, FRY, NANOS1, EEIG1, HOXD9, NR1H2, PALM2AKAP2, ZNF324B, MYC, TP63, RUNX3, PLAG1, ANKMY1, PRDM1, WDR81, NR5A2, E2F6, PHTF2, THRB, FGF1, ELAVL2, MAX, MYLK, FOXC1, MAN1C1, CHAC1, NR1D2, MAF, NFYA, FOXO1, MAOB, IL6R, ZNF281, COL1A1, UBTF, USF2, HMGA1, SNAI1, ZBTB16, NFKB1, RBM20, AHR, ZBTB7A, PPARA, GATA2, CENPA, POU2F2, REPIN1, ZNF566, HOXA5, RAB30, GXYLT1, LEF1, WT1, TEAD1, PRRT2, PDE5A, APEX1, MITF, TAGLN, MEF2A, YPEL1, HINFP, MPP2, ZNF148, SPIB, NFE2L1, CD86, CD36, PURA, NFIA, CREB1, MYCN, TSC22D3, POU2F1, RB1, SRF, VHL, GLI2, YY1, SNAI2, SCN2B, SPATA6, STK32A, ZFHX3, FLCN, TFAP2A, PPARG, IYD, SMAD3, AMDHD2, CBX5, VAV3, FOXL1, STX1B, PCBP1, REL, NEU1, ELK1, RAB15, ETS1, KLHL21, E2F1, LIMCH1, STAT1, ELK4, TP53, BRCA1, ESR2, FBLN2, ITGA11, NFIC, ENPP5, SPI1, RREB1, TP53INP1, PARP1, MYB, RUNX1, PRKACB, TFCP2L1, SENP8, CEBPB, RARA, IRF2, FOXO3, EIF4EBP1, SEMA3E, SPRED3, FOS, MXI1, HIF1A, GATA6, HNF4A, TCF3, ETS2, SOX6, RBPJ, KLF13, OLFML2A, VDR, SREBF2, MTF1, REST, RO60, ADPRH, NPTX1, DUSP10, THRA, RAB43, STAT3, RUNX2, TFAP2C, SREBF1, SAMD9L, SPTLC3, ESR1, KLF4, SEMA6D, PPARGC1A, NR3C1, SMAD4, FAM110A

Column: 13205_2023_3518_MOESM2_ESM.xlsx-Supplementary_Table_S11-Unnamed_12
Genes (153): PPARGC1A, FOXO1, EEIG1, RREB1, HNF4A, APEX1, RTN4R, PHTF2, NR3C1, PRKACB, RBPJ, KLF4, ADCY5, RELA, HOXD9, FOXC1, CREG2, ZNF324B, NR5A2, EPHA4, AMDHD2, SEMA3E, CEBPD, TP53, PARP1, THRB, NFKB1, MAPK14, DLL4, DUSP10, UBTF, MYCN, GXYLT1, LEF1, POU2F1, NANOS1, ZNF148, CD36, ZBTB7A, ZNF281, SAMD9L, NFIC, CD86, STK32A, PRRT2, GLI2, APBA1, FOS, TCF3, SPTLC3, RO60, HOXA5, NR1D2, TSC22D3, RBM20, TMT1A, AHR, REL, RUNX1, NFYA, ENPP5, NFE2L1, WDR81, GATA2, SMAD4, MAN1C1, PCBP1, LIMCH1, HINFP, RUNX2, COL1A1, TFAP2A, PALM2AKAP2, CEBPB, MPP2, RAB43, REPIN1, ZFHX3, FOXL1, VAV3, KLF13, ELK4, ETS1, VDR, SOX6, CXXC5, MAF, SRF, CREB1, ELAVL2, CENPA, BMP7, EGR1, MTF1, SNAI2, USF2, FOXO3, MYLK, CHAC1, ANKMY1, HIF1A, NPTX1, TFCP2L1, YPEL1, SREBF1, PPARA, YY1, TCF4, NEU1, POU2F2, MEF2A, PLAG1, ELK1, TP53INP1, RUNX3, JUN, ADPRH, IL6R, RAB30, FRY, FLCN, E2F1, PDE5A, HMGA1, KLHL21, TEAD1, FAM110A, PBX1, FGF1, SPRED3, REST, MYC, SPATA6, TFAP2C, STX1B, WT1, E2F6, MAX, ESR1, MAOB, SP1, ZNF566, OLFML2A, ZXDA, GATA6, IYD, SCN2B, PURA, SEMA6D, SPIB, STAT3, RAB15, SENP8

Column: 13205_2023_3518_MOESM2_ESM.xlsx-Supplementary_Table_S11-Unnamed_14
Genes (143): TMT1A, PCBP1, SAMD9L, VAV3, USF2, MAPK14, FOXC1, ENPP5, SPTLC3, WDR81, FGF1, TEAD1, HIF1A, REST, MYC, SPATA6, PPARGC1A, GXYLT1, REL, TCF4, CREB1, ADPRH, CHAC1, CD86, PHTF2, ZBTB7A, RREB1, NPTX1, ANKMY1, RELA, MYCN, EPHA4, STAT3, PDE5A, HNF4A, ZFHX3, UBTF, SMAD4, ELK1, SREBF1, VDR, NR5A2, SPRED3, FOXO1, NR3C1, GATA6, TFAP2C, CEBPB, NR1D2, EGR1, MTF1, KLF4, NANOS1, MEF2A, HINFP, PARP1, RAB15, MAF, SNAI2, CD36, ZNF324B, EEIG1, RBPJ, HOXD9, IL6R, AHR, RUNX2, RAB30, TP53INP1, STK32A, POU2F2, ZNF566, REPIN1, ZNF281, NEU1, PLAG1, KLF13, YPEL1, RAB43, TFCP2L1, CENPA, JUN, AMDHD2, NFYA, KLHL21, STX1B, SP1, GATA2, SCN2B, ELK4, SEMA6D, RBM20, FOS, E2F1, GLI2, FAM110A, NFKB1, APEX1, ESR1, MAX, TP53, FLCN, PRRT2, OLFML2A, DUSP10, SRF, RO60, RUNX3, RUNX1, MAOB, FOXO3, ETS1, FOXL1, E2F6, LIMCH1, IYD, ELAVL2, PPARA, TFAP2A, SENP8, MYLK, MPP2, SEMA3E, TSC22D3, PURA, THRB, YY1, TCF3, HMGA1, SPIB, WT1, HOXA5, LEF1, ZNF148, PRKACB, NFE2L1, SOX6, ZXDA, MAN1C1, PALM2AKAP2, COL1A1, POU2F1, FRY
